Paper: PMC4551378
Source: Rummagene, which extracts columns of genes from supplementary tables. Genes are given as human symbols even where the study used another organism, and not in the table's order.

Column: 12957_2015_Article_642.nxml--Gene
Caption: From the remaining 15,80**3**  Top ten of differentially expressed genes in the NSLN positive groupUp-regulated genesKLK11SCGB3A1CLEC3ACYP2A6KLK10KLK12KLK13CYP2A7OBP2BKCNC2Down-regulated genesKRT20KRT4VPREB1RBP2ALDOBBIRC7FIBCD1MUC13FCAMRDHRS2
Genes (20): MUC13, DHRS2, KRT20, FCAMR, ALDOB, CYP2A6, KCNC2, OBP2B, CLEC3A, KLK12, KLK10, VPREB1, SCGB3A1, KLK13, CYP2A7, KRT4, BIRC7, FIBCD1, RBP2, KLK11
